Paper: PMC5291209
Source: Rummagene, which extracts columns of genes from supplementary tables. Genes are given as human symbols even where the study used another organism, and not in the table's order.

Column: srep41937.nxml--Gene
Caption: identification of 96 potential causative mutations in 66 out of the 106 families (62.26%) (**Table 1**)  Causal and likely causal mutations identified in the 68 characterized RP cases, including 2 positive controls and 66 sRP individualsProteinABCA4BBS2C2orf71CEP290CERKLCRB1EYSGPR98GUCY2DMYO7APDE6BPROM1RDH12RP1USH2AZNF408PRPF8RHOCRXFSCN2PRPF31TOPORSRPGRCHMOFD1 RS1RP2/RPGR
Genes (24): RP1, PRPF31, RHO, MYO7A, ABCA4, CRB1, CRX, ADGRV1, BBS2, EYS, PCARE, ZNF408, RDH12, PRPF8, CEP290, RPGR, PDE6B, USH2A, PROM1, FSCN2, CHM, CERKL, GUCY2D, TOPORS
